Gene lists read by software from the paper's tables and supplementary files (Rummagene). Names were converted to human gene symbols, whatever the organism studied; row order is not kept.

Genes (5): HMGA1, HMGA2, HMGB1, HMGB2, HMGB3
Column: 18_2024_5250_MOESM7_ESM.docx-0-Gene

Genes (33): ABI3BP, ADRB2, BTBD3, CACNB4, CELF2, CPE, CSF2RA, DCT, DSEL, ETV1, FYN, GABRA6, HBE1, HDX, HSD17B2, IL1B, KIF5C, MAGEC2, MUC13, OR51B5, PLAGL1, PON2, PRAME, S1PR1, SFXN3, SLC25A35, SPTLC3, TBC1D2, TNC, TPK1, VAT1L, ZNF461, ZNF85
Column: 18_2024_5250_MOESM15_ESM.docx-0-Gene

Paper: PMC11101398
